Paper: PMC5435520
Source: Rummagene, which extracts columns of genes from supplementary tables. Genes are given as human symbols even where the study used another organism, and not in the table's order.

Column: v1.xml-Table_4-Unnamed_3
Genes (7): PXDNL, SH3RF3, CNTN6, KY, RAP1GAP, NALF1, CSMD1

Column: v1.xml-Table_5-Gene
Genes (7): B2M, SLC11A2, CP, BMP6, HEPH, SLC40A1, FTH1
